Paper: PMC5857714
Gene lists read by software from the paper's tables and supplementary files (Rummagene). Names were converted to human gene symbols, whatever the organism studied; row order is not kept.

Column: mmc1.docx-0-Sample
Caption: Supplementary data
Genes (9): KRT1, KRT10, KRT14, KRT15, KRT3, KRT4, KRT5, KRT7, KRT9

Column: mmc1.docx-0-Sample_1
Caption: Supplementary data
Genes (10): KRT16, KRT17, KRT18, KRT19, KRT20, KRT23, KRT24, KRT25, KRT26, KRT27
